Paper: PMC5980154
Gene lists read by software from the paper's tables and supplementary files (Rummagene). Names were converted to human gene symbols, whatever the organism studied; row order is not kept.

Column: JCMM-22-2981-s002.xlsx-STable3-DEPs-Unnamed_2
Caption: were conducted using the 6k Transcriptionally Informative Gene Panel for DASL (Illumina, GEO‐GPL5474) (Table **S1**)  Table S1. Clinical data from the Gene Expression Omnibus (GEO). Table S2. List of differentially expressed genes (DEGs). Table S3. List of differentially expressed proteins (DEPs)  Click here for additional data file
Genes (181): KPNA2 VPS4A MUC1 ADSS2 MAP7 UHRF1 CNN2 DDX19B PDXDC1 CSDE1 NXF1 FAM50A BAIAP2L1 DDX42 PSME3IP1 AP3M1 PSME3 CTNNA1 ABCF2 DSP ZC3HC1 PTP4A2 U2SURP SRRM1 RFK HAT1 NUDCD3 AURKB SETD3 IRF2BP2 GRB2 VTA1 TRIM29 GGH HMGCS1 DNAJC8 TOP2A ZC3H15 MAPK14 COX6B1 ATXN10 EIF3D PSMF1 PDLIM7 RBM22 PUF60 CTNND1 FLII WDR70 PGM1 YTHDF2 DR1 LAMA5 TYMS SLC4A1AP NCAPH CDKN2A SEC24D YAP1 MTREX SMARCC1 DAB2 DDX5 HEATR5A RPAP3 UBE2T NRDC TUBB3 ANLN SNW1 NOP2 ATAD3A DUSP3 CNN3 PDCL3 EIF3L NAE1 ATXN2L SNCA RANGAP1 C9orf78 GALNT1 MTA2 LSM3 HDLBP DHX36 FKBP10 THOP1 ADI1 ATXN7L3B TTLL12 CEP164 LSM5 RBM4 SART1 GOLGA2 ERO1A RRM1 STAT3 YLPM1 EGFR AHNAK2 TXNL1 PCSK9 DCXR TBL1XR1 NAPA PRPF4 TPM1 DDX20 DNMT1 CBL GTF2I CLIP1 PCBP1 EDC4 PLRG1 TUBB6 FNBP1L DDAH2 ARFGAP2 SUPT6H PCBP2 NUP85 NAA15 DNAJA1 FTSJ3 TRIP13 ATRN COMMD9 MISP PTRHD1 EIF3K GIPC1 PPID NAA50 TOMM22 GAGE12H SF3B2 BIN1 PDLIM1 PICALM WBP11 PRC1 LSM2 NPEPPS NOSIP SLC7A11 GALNT2 CDK5 OGFOD1 PPP1R14B GID8 PXN ASNS ZYX CHMP5 CELF1 USP15 POSTN NT5DC1 COXFA4 NUP214 SAFB PPP1R13L FXR2 DIP2B SMARCE1 CDK4 INTS3 GPKOW PALLD DORIP1 NAPRT CIP2A WTAP SEC23A NUP93 TUBG1 SNX5 CNOT1

Column: JCMM-22-2981.nxml--Gene_symbol
Caption: then identified, and (iii) among these significantly affected transcripts, the represented proteins that showed **1**  List of overlapping DEGs/DEPsMUC1GALNT2IRF2BP2SRRM1DNAJC8YTHDF2PCSK9DR1FNBP1LCNN3HAT1HDLBPKIAA1524TBL1XR1SEC24DSLC7A11NAA15PALLDSNCACTNNA1PDLIM7DAB2HMGCS1TRIP13MAP7DDAH2MAPK14DSPCDK5GTF2IASNSGOLGA2NUP214DNAJA1RFKPDLIM1TRIM29MTA2PXNCLIP1DIP2BCDK4AHNAK2HEATR5AC14orf28ERO1LYLPM1OGFOD1NUP93FAM192ACNOT1EDC4DDX19BPSME3NPEPPSDDX5GRB2FXR2DCXRAURKBGALNT1GIPC1COX6B1EIF3KNAPAUHRF1NOSIPPSMF1SNX5EIF3DEIF3LATXN10
Genes (72): CIP2A SNX5 CDK4 SEC24D TRIP13 EIF3L NAA15 YLPM1 ASNS ERO1A GALNT1 PSMF1 DORIP1 RFK DR1 GALNT2 CDK5 DNAJA1 AHNAK2 DDX5 NAPA SNCA HAT1 TRIM29 EDC4 GTF2I GOLGA2 DIP2B PDLIM1 SLC7A11 GRB2 MAP7 CTNNA1 AURKB PDLIM7 MAPK14 FNBP1L DCXR DDAH2 IRF2BP2 EIF3D HEATR5A PALLD OGFOD1 DAB2 DSP NUP93 EIF3K MUC1 NUP214 CNOT1 COX6B1 DNAJC8 GIPC1 NPEPPS NOSIP YTHDF2 HMGCS1 PXN FXR2 PCSK9 PSME3 TBL1XR1 PSME3IP1 CNN3 UHRF1 MTA2 HDLBP ATXN10 DDX19B CLIP1 SRRM1
